Paper: PMC6060465
Gene lists read by software from the paper's tables and supplementary files (Rummagene). Names were converted to human gene symbols, whatever the organism studied; row order is not kept.

Column: 12864_2018_4944_MOESM1_ESM.xls-cigene_human-GeneSymbol
Caption: integrate functional annotations. The final stage of our literature curation resulted a list of **1**  Table S1. Details of the 177 human CIGs. (XLS 46 kb)
Genes (174): MMP9, CNR1, NEU3, SLC27A3, NCOA2, KLRK1, RAF1, PRDM14, PIWIL1, NOTCH1, INS, GATA3, TCF7L2, PEBP1, MAPK8, CTNNB1, ID2, RAC1, LAPTM4B, VAV2, ZEB1, PPARG, EPHB4, ESR2, MACC1, PIM1, MECP2, NES, NQO1, BRAF, MMP1, EZR, EPO, KDM5B, PHF2, TERT, RASSF1, RALA, LGALS3, RHOB, KIT, IL18, CLU, HEYL, MMP13, MAD2L1, FOXM1, HK2, CEACAM6, SNAI1, ENPP2, DHX29, RHOA, SRC, MAP3K7, MYC, CXCL8, CDC23, F2RL1, LIN28A, ST14, NR2E1, SLPI, HDAC2, MCM7, HRAS, TSHR, CCNE1, TP63, TMPRSS2, SOX2, EIF2AK3, PAK6, CITED1, TGFB1, IGF1R, PTHLH, SOX9, LGR5, ERG, MLF2, TCF3, ARRB2, NCOA3, PYGO2, SHC1, PIK3R1, PTP4A3, ALDH1A1, FOS, JAK2, H2AZ1, SRSF3, GNAI2, SPP1, NRP1, MTOR, FASN, DNMT1, AXIN2, CCND1, KRAS, CDC20, RPL39, HIF1A, CCNB1, IL1B, AICDA, SMCP, JUN, RIOX2, NRP2, CDK12, CTNNA2, MMP10, EZH2, MTDH, PLAUR, EIF3H, MYD88, FOXG1, PRKCI, BIRC7, AR, NFKB1, SFPQ, RELA, GDF15, AGAP2, ERBB2, ANXA3, STAT3, PIK3CA, TRPM7, CNTFR, SPARC, MET, CTBP1, ID4, PTK2, PLD1, HGF, ABCG2, CASP1, ETS1, POU5F1, NR2C2, TWIST1, IL10, MAPK11, GLDC, FGF4, KDR, MMP14, FZD7, ATF3, NACC1, CD44, ABCB1, ANGPT2, CCN2, FGFR4, GLI1, DEK, EPCAM, ILK, DNMT3B, PAK1, ITGB1, EGFR, PROM1, NFATC1, RHOC, BMI1
